Source: Rummagene, which extracts columns of genes from supplementary tables. Genes are given as human symbols even where the study used another organism, and not in the table's order.

Genes (17): TRAF6, RPN2, PIK3R3, BCL6, DCLK3, TYRO3, ZCCHC10, ST6GALNAC2, PPP1R11, NOTCH2, VEGFA, APC, TM4SF1, FBXL2, FRAT1, FOXF2, SMAD4
Column: fonc-12-1054846.nxml--Targets_Regulators
Caption: cells that play an important role in the progression and metastasis of CRC ( **Table 1**)  A list of representative miRNAs identified in CRC that are associated with the progression/metastasis of CRCFRAT1GSK3β and SFRP2GSK3βAPCBCL6XIAP and ZEB2ST6GALNAC2TYRO3PPP1R11transcription factor AP-4TM4SF1VEGF-AVEGFFOXF2FBXL2p53 tumor suppressor–Sox4RPN2DCLK3PIK3R3TRAF6ZCCHC10NOTCH2SMAD4

Paper: PMC9794577
